Paper: PMC4580231
Gene lists read by software from the paper's tables and supplementary files (Rummagene). Names were converted to human gene symbols, whatever the organism studied; row order is not kept.

Column: v1.xml-Table_2-Genesymbol
Genes (16): ACTB BASP1 CAP1 CNP GNAO1 NCAM1 NSF RAB3A RTN3 RTN4 STX1A STX1B SYN2 SYT1 VAMP1 VAMP2
